Gene lists read by software from the paper's tables and supplementary files (Rummagene). Names were converted to human gene symbols, whatever the organism studied; row order is not kept.

Genes (11): AMH BMP15 CYP19A1 DDX4 FSHR GDF9 ICAM1 IL18 IL6 MMP3 PTEN
Column: 43556_2026_567_MOESM1_ESM.docx-0-Gene

Paper: PMC13550290
